Gene lists read by software from the paper's tables and supplementary files (Rummagene). Names were converted to human gene symbols, whatever the organism studied; row order is not kept.

Genes (12): CCR4, CD19, CD22, CD33, CD38, CD52, EGFR, ERBB2, FOLH1, SLAMF7, TNFRSF17, TNFRSF8
Column: 41420_2025_Article_2483.nxml-Table_4-Antibody

Paper: PMC12012188
